Gene lists read by software from the paper's tables and supplementary files (Rummagene). Names were converted to human gene symbols, whatever the organism studied; row order is not kept.

Genes (9): ACTB, ADAM10, C6orf120, COL4A6, HSP90B1, LAMC1, RAB11B, RALA, RB1
Column: msaa243.nxml--Gene_Name
Caption: 4-hydroxylase subunit beta (P4HB) proteins among the top ten proteins ranked by the degree (**table 1**)  The List of Top Ten Proteins Based on the Degree Ranking among All Five Host–Parasite Interaction SystemsADAM10P4HBLAMC1NOTCH1UBE2V2STUB1CTSZ *MBTPS1PCF11RPL37

Genes (8): ACTB, EFNB1, EIF2S2, GUSB, HSP90B1, ITGB1, RBM5, SNW1
Column: msaa243.nxml--Gene_Name_1

Genes (8): CALU, CTSD, EIF2S3, FBXO11, HSP90B1, LAMB1, RALA, RET
Column: msaa243.nxml--Gene_Name_2

Genes (8): CSNK1D, CTSD, HSPG2, PIK3CA, PSAP, TMED7, TTR, UBE2A
Column: msaa243.nxml--Gene_Name_3

Genes (8): ADAM10, LAMC1, MBTPS1, NOTCH1, PCF11, RPL37, STUB1, UBE2V2
Column: msaa243.nxml--Gene_Name_4

Paper: PMC7826172
